Paper: PMC10684309
Source: Rummagene, which extracts columns of genes from supplementary tables. Genes are given as human symbols even where the study used another organism, and not in the table's order.

Column: fphys-14-1279559.nxml--Cytoscape-MCODE
Caption: (Figure 6A), and having a MCODE score of ≥6.0 (Figure 5B). Figure 6B and **Table 3**  Identification of hub genes by degree and MCODE score of the Cytoscape softwareNameCCNB1CCNA2DICER1ERBB2NOTCH1UBE2BUBE2NPRMT5UBE2D1MAPK3SOX9VEGFAUBE2CUBE2D2EGFACTBUBA52SHHKRASUBE2E1ADAM17BRCA2
Genes (29): AXL, FMR1, PRMT5, WDR77, DICER1, SHH, PIWIL1, CNOT4, VEGFA, ACAN, MAPK3, CCNB3, UBE2D1, FXR1, ACTB, PDGFRB, EDN1, SOX9, UBR5, ARRB2, UBR2, UBE2E1, APP, ADAM17, UBE2C, CCNB1, SUV39H2, UBA52, LGR5

Column: fphys-14-1279559.nxml--cytoHubba_MCODE
Genes (19): KLF4, NOTCH1, BRCA2, EGF, ETS1, UBE2B, CDC16, FGF9, DLL4, KRAS, UBE2D2, ANAPC1, ERBB2, UBR1, UBE2E2, UBE2N, MAD2L1, UBE2A, CCNA2

Column: fphys-14-1279559.nxml--Unnamed_4
Genes (30): MAPK3, EGF, CCNA2, UBC, UBE2B, UBE2C, UBE2E1, PAX6, KRAS, UBA52, SOX9, WDR5, AGO1, ADAM17, CCNB1, UBE2N, NOS3, PRMT5, BRCA2, NOTCH1, ACTB, ERBB2, SHH, AGO2, UBE2D1, AGO3, DICER1, VEGFA, UBE2D2, SP1

Column: fphys-14-1279559.nxml--Unnamed_6
Genes (22): CCNB1, SOX9, NOTCH1, KRAS, ACTB, BRCA2, CCNA2, ERBB2, EGF, UBE2D2, ADAM17, UBE2B, UBE2E1, UBE2N, SHH, DICER1, VEGFA, PRMT5, MAPK3, UBA52, UBE2D1, UBE2C
